Paper: PMC5645406
Source: Rummagene, which extracts columns of genes from supplementary tables. Genes are given as human symbols even where the study used another organism, and not in the table's order.

Column: 41467_2017_831_MOESM6_ESM.xlsx-a_candidate_variants-GENE
Caption: For CTTNBP2 and REEP**3**  Supplementary Data 3
Genes (5): CTTNBP2 HTR2A LIPH NRXN1 REEP3

Column: 41467_2017_831_MOESM4_ESM.xlsx-a_TargetGenes-Gene
Caption: We validated the 46 SNPs contributing to significant gene-burden tests (7 in LIPH, **1**)  Supplementary Data 1
Genes (567): ABAT ABCC5 ABCF3 ACTR2 ACTR3 ADA ADD1 ADD2 ADIPOQ ADK ADORA2A ADRA1A ADRA2A ADRA2C ADRB2 ADSL AGAP1 AGMO AGTR2 AHI1 AHSG AK3 AKAP1 AKAP11 AKIRIN1 ALDH5A1 ALDOA ALG3 ALOX5AP ANK1 ANK3 ANKRD11 AP2A1 AP2A2 AP2M1 AP3D1 APBA2 APC APOE AR ARFGAP1 ARHGAP32 ARHGEF10 ARHGEF2 ARNT2 ARPC1A ARPC2 ARPC3 ARPC4 ARVCF ARX ASMT ASPHD1 ASS1 ASTN2 ATP10A ATP6V1C2 ATXN1 AUTS2 AVP AVPR1A BAIAP2 BCAN BCL6 BDKRB2 BDNF BICDL1 C1QL3 C4B CA6 CACNA1C CACNA1D CACNA1E CACNA1F CACNA1G CACNA1H CACNG2 CADM1 CADPS2 CAMK2N2 CAMK4 CAPN13 CAPN14 CAPZB CASKIN1 CBLN1 CBS CCDC50 CCK CCN2 CD44 CD83 CDC37L1 CDC45 CDH10 CDH13 CDH2 CDH22 CDH9 CDIPT CDKL5 CHRD CHRNA2 CIMAP1D CIT CLCN2 CLDN1 CLDN5 CLTCL1 CMBL CNP CNR1 CNTN4 CNTNAP2 COMT COP1 CORO1B CORO1C CORO2B CPLX3 CPQ CRABP2 CRYGS CTNNA1 CTNNA2 CTNNA3 CTNNB1 CTNND2 CTTNBP2 CYFIP1 CYFIP2 CYP11B1 DAB1 DAPK1 DBH DBN1 DCUN1D1 DCX DDX11 DGCR6 DGCR6L DGCR8 DGKB DGKG DGKH DGKI DGKK DGKZ DHCR7 DISC1 DLG1 DLGAP1 DLGAP2 DLGAP3 DLX1 DLX2 DLX6 DMD DMPK DMRT1 DMRT2 DMRT3 DNAJB11 DNM1 DOC2A DOCK8 DPP10 DPP6 DPYD DPYSL2 DRD1 DRD2 DRD3 DRD4 DTNBP1 DVL3 EBF1 ECE2 ECEL1 EFHD2 EFNB2 EFNB3 EGR2 EGR3 EHD3 EHHADH EIF2B5 EIF4A2 EIF4E EIF4G1 EN2 EPB41L4A EPHA4 EPHB3 ERMP1 ESR1 ESR2 ESRRB ESS2 ETV5 EYA1 F13A1 FABP5 FABP7 FAM131A FAT1 FBN3 FBXO33 FBXO40 FER FETUB FEZF2 FGF12 FGF17 FHIT FHL2 FLT1 FMR1 FOXD4 FOXP2 FRK FST FXYD6 FXYD7 FZD3 GABBR1 GABRA4 GABRA5 GABRB1 GABRB3 GABRD GABRG3 GALNT13 GALNT14 GFOD1 GHSR GIT1 GLDC GLIS3 GLO1 GMPR GNB1L GNB4 GNG2 GP1BB GPR6 GPX1 GRIA1 GRIA2 GRIA3 GRIA4 GRID1 GRID2 GRIK2 GRIK3 GRIK5 GRIN1 GRIN2B GRIP1 GRK4 GRM1 GRM3 GRM8 GRPR GSC2 GSK3B GSN GSTM1 HIRA HIRIP3 HLA-A HLA-DRB1 HOMER1 HOMER3 HOXA1 HOXB1 HOXB8 HRAS HRG HS3ST5 HSD11B1 HTR1B HTR2A HTR2C HTR3B HTR3C HTR3D HTR3E HTR7 IGF2BP2 IKZF1 IL1RAP IL1RAPL1 IL33 IMMP2L INPP1 INSL4 INSL6 ISL1 ITGA4 ITGB3 ITGB7 ITPKA JARID2 JMJD1C KANK1 KCNMA1 KCNN3 KCNV2 KCTD13 KDM4C KIAA1586 KLHL6 KNG1 LAMB1 LAMP3 LGALS12 LHX8 LIN7B LIN7C LIPH LMX1A LPP LRFN5 LRRC1 LRRC7 LRRTM1 LZTS2 MACF1 MAGEF1 MAN2A1 MAOA MAP1A MAP3K13 MAP6D1 MARK1 MASP1 MAZ MBD1 MBD3 MBD4 MCCC1 MCF2L2 MCPH1 MCUR1 MDGA2 MECP2 MED12 MEIS2 MET MLANA MOG MRPL40 MTF1 MVP MYLIP MYO16 MYO5A NAT2 NBEA NEFL NEFM NELL1 NEUROD6 NF1 NFASC NIPA1 NIPA2 NLGN1 NLGN2 NLGN3 NLGN4X NLGN4Y NOL7 NOS2 NPAS2 NR4A2 NRCAM NRG1 NRN1 NRP2 NRXN1 NSF NSMCE3 NT5E NTNG1 NTRK1 NTRK2 NTRK3 OLIG2 OPRM1 OR1C1 OSTN OXT OXTR P3H2 PARL PBX1 PCDH10 PCDH9 PCLO PCM1 PDCD1LG2 PDYN PER1 PHACTR1 PIK3CG PITX1 PJA2 PLAAT3 PLAAT5 PLD1 PLN PLPP6 PLXDC1 POLR2H PON1 PPP1R9A PPP1R9B PPP3CC PPP3R1 PRKAR2B PRKCB PRKG1 PRKN PRODH PRRT2 PRSS12 PSMD2 PTCHD1 PTEN PTGS2 PTPRD PTPRM PYDC2 QPRT RAB39B RAC1 RAC2 RAI1 RAI14 RANBP1 RANBP6 RANBP9 RAPGEF4 RB1CC1 RCL1 REEP3 REEP5 RELN RFC4 RFX3 RHOXF1 RIMS3 RLN1 RLN2 RNF182 ROBO1 RPL10 RPL39L RPS6KA2 RSPO2 RTN4R RTP1 RTP2 RTP4 SATB2 SCN1A SCN2A SDC2 SEMA3A SEMA3D SEMA3E SEMA5A SENP2 SEZ6L2 SFXN1 SGCE SHANK1 SHANK2 SHANK3 SIRT5 SLC10A4 SLC18A1 SLC1A1 SLC22A9 SLC25A1 SLC25A12 SLC25A46 SLC35D3 SLC38A4 SLC6A2 SLC6A8 SLC9A9 SMARCA2 SNTG2 SORBS2 SRP19 SST SSTR2 SSTR4 ST6GAL1 ST7 STARD4 STK39 STMN2 STRN STRN3 STRN4 STX1A SUCLG2 SYNE1 SYNGAP1 SYNPO SYT17 TAC1 TAOK2 TBC1D7 TBCCD1 TBR1 TBX1 TBX6 TCF4 TCFL5 TH THPO THRSP TLCD3B TMEM232 TMEM41A TNFSF10 TOR1A TPH1 TPH2 TPM1 TPM2 TPM3 TRA2B TRMT2A TSC1 TSC2 TSLP TSN TSPOAP1 TSSK2 TTC12 TUBGCP5 TXNRD2 UBE2H UBE3A UFD1 UHRF2 UNC13A UPB1 UTS2B VASH1 VIP VLDLR VPS8 WDR36 WNT2 XPC YEATS2 YPEL3 YWHAB ZDHHC8 ZNG1A
